Paper: PMC3997170
Source: Rummagene, which extracts columns of genes from supplementary tables. Genes are given as human symbols even where the study used another organism, and not in the table's order.

Column: proteomes-01-00290.nxml--Database_ID
Caption: Differential analysis of HCR and LCR samples highlighted 16 proteins (**Table 1**)  Differences in protein abundance between LCR and HCR soleus muscle. Description and Database ID relate to the protein name and accession number identified from Mascot searches of the UniProt Rattus database. Protein abundance relative differences (fold difference) in HCR compared to LCR are reported for proteins exhibiting significant (p < 0.05) differences in abundance at a FDR of <10%QCR1QCR2COX2COX41ATPBATP5HADT1VDAC1VDAC3ETFBFABPHFABP4MMSADLDHTHIMECHM
Genes (9): FABP4, VDAC1, DLD, VDAC3, ETFB, UQCRC1, ATP5PD, UQCRC2, MT-CO2
